Paper: PMC5193414
Gene lists read by software from the paper's tables and supplementary files (Rummagene). Names were converted to human gene symbols, whatever the organism studied; row order is not kept.

Column: pone.0168572.s002.xlsx-5-Gene
Caption: Supporting data for all figures.(XLSX)  Click here for additional data file
Genes (21): ACTA2, CD36, COL12A1, COL1A1, COL3A1, COL4A1, COL4A2, COL5A2, CPT1A, CPT2, FAS, LOX, LOXL1, LOXL2, LOXL4, PLOD2, PPARA, SCD, SREBF1, TGFB1, TNF
